Gene lists read by software from the paper's tables and supplementary files (Rummagene). Names were converted to human gene symbols, whatever the organism studied; row order is not kept.

Genes (11): HDAC1 SUCLG2 ACSS2 SIRT2 AARS1 DPF2 SIRT3 HDAC2 AARS2 SIRT1 HDAC3
Column: CAC2-45-1367.nxml-TABLE_2-Protein

Paper: PMC12629867
